Paper: PMC7468094
Gene lists read by software from the paper's tables and supplementary files (Rummagene). Names were converted to human gene symbols, whatever the organism studied; row order is not kept.

Column: bsr-40-bsr20201084.nxml--Gene_symbol
Caption: nominally significantly associated with insomnia risk by alteration in its expression (P-value < 0.05, **Table 1**)  Top-ranked 20 insomnia-associated genes identified by Sherlock integrative analysisFOXF2FAM193APAIP1MPGINO80VPS13BTGFB3LOC283537LOC155340GLULRPS17ZNF621SMYD5PLLPRWDD2BCATSMEK1NDUFS6LYL1FAF1
Genes (18): CAT, FAF1, FAM193A, FOXF2, GLUL, INO80, LYL1, MPG, NDUFS6, PAIP1, PLLP, PPP4R3A, RPS17, RWDD2B, SMYD5, TGFB3, VPS13B, ZNF621
